Paper: PMC12413721
Gene lists read by software from the paper's tables and supplementary files (Rummagene). Names were converted to human gene symbols, whatever the organism studied; row order is not kept.

Column: mmc1.docx-0-miR_target_gene_symbol
Genes (43): CALM3, MYC, EWSR1, APP, GRB2, USP6, MED15, EEF1D, GNAQ, TRAF6, ARRB1, SMAD2, CAMK4, HIF1A, ERN1, NOTCH1, GAPDH, CDK5R1, CASP3, BID, PLCB1, CAMK2B, ITPR1, EGFR, B2M, RELA, REL, UBC, CYCS, PTEN, ELAVL1, VEGFA, FBXW7, GJA1, FGF2, CUL3, BDNF, PARP1, GSK3B, AKT1, NCSTN, CALM2, CREB1
